Paper: PMC9299854
Source: Rummagene, which extracts columns of genes from supplementary tables. Genes are given as human symbols even where the study used another organism, and not in the table's order.

Column: EJI-52-431-s001.xlsx-TableS1-Unnamed_1
Caption: reduced levels of the activation mark H3K4me3 upon β‐glucan training as compared to control (**Supporting Information Table S1**)  Supporting Information  Click here for additional data file
Genes (6): FPR3, HP, INPP5F, KATNAL1, MCMBP, SIGLEC14

Column: EJI-52-431-s001.xlsx-TableS2-Unnamed_1
Caption: reduced levels of the activation mark H3K4me3 upon β‐glucan training as compared to control (**Supporting Information Table S1**)  Supporting Information  Click here for additional data file
Genes (67): ALKBH1, BAZ2B, BRD2, BRPF3, BTAF1, CBX7, CHD6, CHD7, CHD8, CHEK1, CLOCK, DAPK3, DDB1, DICER1, DNMT1, DNMT3L, DOT1L, DROSHA, ERCC6, EYA4, EZH2, FYN, HDAC4, ING1, INO80, JAK2, JMJD6, KAT5, KDM4A, KDM4B, KDM4C, KDM4D, KMT5C, MAP3K8, MBD4, NAT10, NCOA1, PAK2, PARP1, PARP2, PKN1, PPP1CB, PPP2R2B, PPP2R2C, PPP3CA, PPP3CC, PPP4R1, PPP6R1, PPP6R2, PRMT8, RNF168, RPS6KA5, SAE1, SETDB1, SETDB2, SIRT6, SMYD3, SMYD5, SP100, STK4, TDRD7, TLK1, UBA2, UBE2E1, UBE2H, UBE2I, UHRF1

Column: EJI-52-431-s001.xlsx-TableS5-Unnamed_1
Caption: reduced levels of the activation mark H3K4me3 upon β‐glucan training as compared to control (**Supporting Information Table S1**)  Supporting Information  Click here for additional data file
Genes (173): AKT1, AKT2, ANGPT2, ATF4, BCL2L1, BCL2L11, CCND3, CCNE1, CDKN1A, CHAD, CHRM1, CHRM2, CHUK, COL1A1, COL4A1, COL4A2, COL4A3, COL4A4, COL6A3, COL6A5, COL6A6, COL9A2, COL9A3, COMP, CREB1, CREB3L3, CREB3L4, CREB5, CRTC2, CSF1, CSF1R, DDIT4, EFNA1, EFNA3, EFNA4, EFNA5, EGFR, EIF4E1B, EPHA2, EPO, ERBB4, F2R, FASLG, FGF18, FGF20, FGF21, FGF22, FGF5, FGFR2, FGFR4, FLT1, FLT4, FN1, FOXO3, G6PC2, GHR, GNB2, GNB4, GNB5, GNG10, GNG2, GNG3, GNG7, GNG8, GNGT2, GRB2, GYS1, GYS2, HGF, HSP90AA1, HSP90AB1, IFNA1, IFNA10, IFNA13, IFNA14, IFNA16, IFNA17, IFNA2, IFNA21, IFNA4, IFNA5, IFNA6, IFNA7, IFNA8, IFNB1, IGF1R, IGF2, IL2RA, IL6R, IL7R, INS, INSR, ITGA3, ITGA5, ITGA6, ITGA9, ITGB3, ITGB4, ITGB5, ITGB8, JAK1, JAK2, JAK3, KDR, LAMA1, LAMA3, LAMA4, LAMB1, LAMB3, LAMB4, LAMC1, LAMC2, LAMC3, LPAR1, MAGI1, MAP2K1, MAP2K2, MAPK1, MCL1, MET, MLST8, MTOR, MYB, MYC, NGF, NRAS, NTF3, NTF4, PCK1, PDGFB, PDGFD, PDGFRA, PDGFRB, PDPK1, PGF, PHLPP2, PIK3AP1, PIK3CA, PIK3CB, PIK3R1, PIK3R2, PIK3R5, PIK3R6, PKN1, PKN2, PKN3, PPP2R1A, PPP2R2A, PPP2R2B, PPP2R2D, PPP2R5C, PPP2R5D, PPP2R5E, PRKCA, PRLR, RAF1, RPS6, RPTOR, RXRA, SGK2, TCL1B, TGFA, THBS2, THEM4, TLR2, TNC, TNN, TNR, TSC1, TSC2, VEGFA, YWHAB, YWHAE

Column: EJI-52-431-s001.xlsx-TableS5-Unnamed_5; EJI-52-431-s001.xlsx-TableS5-Unnamed_6
Caption: reduced levels of the activation mark H3K4me3 upon β‐glucan training as compared to control (**Supporting Information Table S1**)  Supporting Information  Click here for additional data file
Genes (70): ADCY2, ADCY3, ADCY7, ADCY8, AKT1, AKT2, ATF4, COL1A1, COL4A1, COL4A2, COL4A3, COL4A4, CREB1, CREB3L3, CREB3L4, CREB5, EDN1, EDNRB, EGFR, FOS, GNB2, GNB4, GNB5, GNG10, GNG2, GNG3, GNG7, GNG8, GNGT2, GRB2, INSL3, JUN, MAP2K1, MAP2K2, MAP2K4, MAP2K7, MAPK1, MAPK13, MAPK14, MAPK9, MMP1, MMP13, NOS1, NRAS, PIK3CA, PIK3CB, PIK3R1, PIK3R2, PLCB1, PLCB2, PLCB4, PRKACA, PRKACG, PRKCA, RAF1, RLN1, RLN2, RLN3, RXFP1, RXFP3, RXFP4, SHC1, SHC2, SHC3, SMAD2, SMAD3, TGFB1, TGFBR1, TGFBR2, VEGFA

Column: EJI-52-431-s001.xlsx-TableS5-Unnamed_10; EJI-52-431-s001.xlsx-TableS5-Unnamed_11
Caption: reduced levels of the activation mark H3K4me3 upon β‐glucan training as compared to control (**Supporting Information Table S1**)  Supporting Information  Click here for additional data file
Genes (101): ACTB, ACTN1, ACTN4, AKT1, AKT2, ARHGAP35, BCAR1, BIRC2, BIRC3, CAV1, CAV2, CAV3, CCND3, CDC42, CHAD, COL1A1, COL4A1, COL4A2, COL4A3, COL4A4, COL6A3, COL6A5, COL6A6, COL9A2, COL9A3, COMP, CRK, DOCK1, EGFR, FLNB, FLT1, FLT4, FN1, FYN, GRB2, HGF, IGF1R, ILK, ITGA3, ITGA5, ITGA6, ITGA9, ITGB3, ITGB4, ITGB5, ITGB8, JUN, KDR, LAMA1, LAMA3, LAMA4, LAMB1, LAMB3, LAMB4, LAMC1, LAMC2, LAMC3, MAP2K1, MAPK1, MAPK9, MET, MYL10, MYL12A, MYL12B, MYLK2, PAK2, PAK4, PAK5, PAK6, PARVA, PDGFB, PDGFD, PDGFRA, PDGFRB, PDPK1, PGF, PIK3CA, PIK3CB, PIK3R1, PIK3R2, PIP5K1C, PPP1CB, PPP1R12C, PRKCA, PRKCG, PXN, RAF1, ROCK2, SHC1, SHC2, SHC3, THBS2, TLN2, TNC, TNN, TNR, VASP, VAV1, VAV2, VAV3, VEGFA

Column: EJI-52-431-s001.xlsx-TableS5-Unnamed_15; EJI-52-431-s001.xlsx-TableS5-Unnamed_16
Caption: reduced levels of the activation mark H3K4me3 upon β‐glucan training as compared to control (**Supporting Information Table S1**)  Supporting Information  Click here for additional data file
Genes (49): CD47, CHAD, COL1A1, COL1A2, COL4A1, COL4A2, COL4A3, COL4A4, COL6A1, COL6A2, COL6A3, COL9A2, COL9A3, COMP, GP1BA, GP5, GP6, GP9, IBSP, ITGA1, ITGA11, ITGA2, ITGA3, ITGA4, ITGA5, ITGA9, ITGB1, ITGB4, ITGB5, ITGB6, ITGB7, ITGB8, LAMA1, LAMA2, LAMA3, LAMA4, LAMA5, LAMB3, RELN, SDC1, SPP1, SV2B, SV2C, THBS3, THBS4, TNC, TNN, TNR, VWF

Column: EJI-52-431-s001.xlsx-TableS5-Unnamed_20; EJI-52-431-s001.xlsx-TableS5-Unnamed_21
Caption: reduced levels of the activation mark H3K4me3 upon β‐glucan training as compared to control (**Supporting Information Table S1**)  Supporting Information  Click here for additional data file
Genes (54): AKT1, CCL3, CCL3L1, CCL3L3, CCL4, CCL4L1, CCL5, CD14, CTSK, CXCL9, FADD, IFNA1, IFNA10, IFNA13, IFNA14, IFNA16, IFNA17, IFNA2, IFNA21, IFNA4, IFNA5, IFNA6, IFNA7, IFNA8, IFNB1, IL6, IRF5, IRF7, JUN, MAP2K2, MAP2K4, MAP2K6, MAP2K7, MAP3K8, MAPK10, MAPK11, MAPK12, MAPK13, MAPK14, MAPK3, MAPK9, NFKB1, RELA, RIPK1, SPP1, TAB2, TICAM1, TICAM2, TIRAP, TLR1, TLR3, TLR5, TLR6, TOLLIP

Column: EJI-52-431-s001.xlsx-TableS5-Unnamed_25; EJI-52-431-s001.xlsx-TableS5-Unnamed_26
Caption: reduced levels of the activation mark H3K4me3 upon β‐glucan training as compared to control (**Supporting Information Table S1**)  Supporting Information  Click here for additional data file
Genes (64): BID, CASP3, FYN, GRB2, GZMB, HRAS, ICAM1, IFNA1, IFNA10, IFNA13, IFNA14, IFNA16, IFNA17, IFNA2, IFNA21, IFNA4, IFNA5, IFNA6, IFNA7, IFNA8, IFNB1, IFNG, IFNGR1, ITGAL, ITGB2, KIR2DL1, KIR2DL3, KIR2DS4, KIR3DL1, KIR3DL2, KLRC1, KLRC2, KLRC3, KLRC4-KLRK1, KLRD1, KLRK1, KRAS, LCP2, MAP2K2, MAPK3, NCR1, PLCG1, PLCG2, PPP3CC, PRF1, PRKCG, PTPN6, RAC3, RAET1E, RAET1G, RAET1L, RAF1, SHC1, SHC2, SHC3, SOS1, TNFRSF10A, TNFRSF10B, ULBP1, ULBP2, ULBP3, VAV1, VAV2, VAV3

Column: EJI-52-431-s001.xlsx-TableS6-Table_S6_Sequences_of_the_used_epigenetic_promoter_primers
Caption: reduced levels of the activation mark H3K4me3 upon β‐glucan training as compared to control (**Supporting Information Table S1**)  Supporting Information  Click here for additional data file
Genes (8): GAPDH, HK2, IL1B, IL6, MTOR, PFKFB3, PFKP, TNF
